Paper: PMC4220464
Source: Rummagene, which extracts columns of genes from supplementary tables. Genes are given as human symbols even where the study used another organism, and not in the table's order.

Column: ncomms6068-s2.xlsx-supp_data_1-Unnamed_5; ncomms6068-s2.xlsx-supp_data_1-Unnamed_8; ncomms6068-s4.xlsx-Supp_data_file_3-Unnamed_27
Caption: Supplementary Data 1Expression Quantitative trait loci (eQTLs) linked to LDL-C associated SNPS
Genes (53): PKHD1L1, DZIP1, SORT1, RANBP9, BCL3, SIVA1, EXOC3L4, GRPEL1, NECTIN2, RPS17, UGGT2, STK11IP, MMRN1, DAP, LYZ, PCMTD1, TOMM40, SNCA, RBSN, ANPEP, THRSP, PSRC1, MYCBP2, AFMID, SHCBP1, MESP2, NDUFAF4, ZNF354A, SLC22A3, CGGBP1, RNF175, EBAG9, KLC1, BAG5, APOE, BRCA1, ELAPOR1, AP3S2, EIF4A3, CARD14, GAA, TBC1D14, YEATS4, B3GALNT1, CST3, CLN5, CKB, MARK3, BCAM, FAM13A, ZNF654, CELSR2, DST

Column: ncomms6068-s3.xlsx-Supp_data_file_2-Unnamed_31
Caption: Supplementary Data 2Functional characterization of all variants showing LD with with LDL-C associated SNPs
Genes (134): SRSF11, AP1S3, DZIP1, BAG5, NRG1, SLCO1B1, RNF175, ITGA8, RCSD1, TMPRSS6, MMP26, ASTN2, RBFOX1, MYCBP2, APOE, ME3, HS3ST2, ZNF33B, HGD, ADRB2, ANKRD13C, WNT7A, ZFHX3, C3orf38, PTP4A2, ETFBKMT, DAP, TNFRSF19, ROBO2, TOMM40, FANCL, OR51A2, CPPED1, TMPRSS11A, ZNF654, ANK2, AP3S2, POU2AF1, PCMTD1, ITPR2, DNAJC3, LYZ, OR51A4, KLC1, CEMIP, RPS6KA2, KLHL32, BRCA1, PSRC1, MUC12, NECTIN2, BCAM, EIF3H, PXDNL, PPM1L, CST4, IL2RB, ETV1, E2F6, CXADR, TBC1D14, PAX3, CHRM3, CFAP95, FOXP1, ANKRD55, ANK3, FLRT2, HS6ST3, DPP10, SFRP2, CCDC40, DLC1, VPS8, OR51G1, APBB2, ABHD13, DST, LIMCH1, DSCAM, CGGBP1, SNCA, COL22A1, ZNF385B, UGGT2, ATP11A, PELI2, PRKCB, XRCC3, UTRN, CELSR2, SCG5, LRRC40, TMEM106A, COA8, ZNRF2, BCL3, STAC, VRK2, APOC1, PDPK1, TSPAN15, SLC22A3, TMPRSS11D, CST3, NLRP11, KCNA10, SAXO2, SIK1, GRID1, RICTOR, PRLHR, SLC6A1, KIRREL3, LPA, BMS1, BTG4, CMPK2, DCBLD1, ARL15, PKHD1L1, NCALD, SLC38A6, CNDP1, SERBP1, SLCO1A2, ZNF879, EPHB1, CNTN5, SLC39A11, ENY2, SLC25A28, SLC16A14, CSMD1

Column: ncomms6068-s3.xlsx-Supp_data_file_2-Unnamed_32
Caption: Supplementary Data 2Functional characterization of all variants showing LD with with LDL-C associated SNPs
Genes (174): KLHL32, TNFRSF19, NR3C2, PXDNL, TMPRSS6, DISC1, BAG5, ANKRD55, RICTOR, BTG4, CDH20, TFAP2D, DAB2, ADRB2, EIF3H, CMPK2, HTR2A, CDYL, EFNA5, CNTN5, CEP162, CNDP1, ETFBKMT, FLRT2, KLC1, SLC39A11, KCNK2, DLC1, CST4, CST3, NLRP11, RCSD1, BRCA1, CSMD1, CHRM3, HGD, RBFOX1, BCAM, WNT7A, UGGT2, FTMT, AP3S2, POU2AF1, PAX3, BMS1, COA8, TMPRSS11A, CEMIP, CDH8, NECTIN2, SLCO1B1, ADGRL3, KCNA10, SLC6A1, ECI2, ANK3, DPP10, CCDC40, MTRES1, TENM4, KLF7, ANKRD13C, HS6ST1, TSPAN15, PLEKHA5, CXADR, DSCAM, LRRC40, TOMM40, TBC1D14, MYCBP2, BCL3, TFAP2A, KIRREL3, DCBLD1, SLC25A28, LIMCH1, AP1S3, RNF175, PDPK1, COL22A1, PCMTD1, SIK1, PRKCB, ADTRP, ANK2, MUC12, DNAJC3, SCG5, DCLK2, SORCS1, JAG1, STAC, ZNF33B, MED13, CFAP95, ZFHX3, NRG1, MMP26, PTP4A2, PPM1L, XRCC3, APOC1, PELI2, TMPRSS11D, SLC38A6, UTRN, CPPED1, OR51A4, APBB2, IRX1, ZNF654, SLC16A14, OR51G1, PSRC1, FOXP1, SLCO1A2, ME3, SNCA, IRS2, DZIP1, HS6ST3, ASTN2, LYZ, HS3ST2, CTAGE1, SGO1, IPO11, PRLHR, DAP, DST, SLC22A3, CELSR2, EPHB1, SFRP2, SERBP1, PTPRU, TMTC1, CDH2, ZNF717, CGGBP1, SRSF11, ROBO2, GRID1, SAXO2, MKI67, ITGA8, LPA, NCALD, DIAPH3, ITPR2, APOE, TMEM106A, OR51A2, C3orf38, ABHD13, ZNF385B, VRK2, GLIS3, ETV1, PKHD1L1, VPS8, IL2RB, ZNF879, ASB3, ENY2, ACTL7B, ATP11A, ZNRF2, RPS6KA2, E2F6, ARL15, FANCL, NOX3

Column: ncomms6068-s3.xlsx-Supp_data_file_2-Unnamed_40
Caption: Supplementary Data 2Functional characterization of all variants showing LD with with LDL-C associated SNPs
Genes (10): RNF175, DST, PKHD1L1, BRCA1, APOE, SAXO2, UGGT2, MUC12, COA8, XRCC3

Column: ncomms6068-s3.xlsx-Supp_data_file_2-Unnamed_60
Caption: Supplementary Data 2Functional characterization of all variants showing LD with with LDL-C associated SNPs
Genes (34): GAA, DAP, RPS17, PKHD1L1, CLN5, MYCBP2, APOE, SORT1, MMRN1, RBSN, SNCA, BRCA1, DST, CKB, STK11IP, NDUFAF4, PSRC1, BCAM, CST3, NECTIN2, ZNF354A, GRPEL1, BAG5, LYZ, PCMTD1, ANPEP, RNF175, UGGT2, B3GALNT1, ZNF654, CGGBP1, RANBP9, THRSP, BCL3

Column: ncomms6068-s5.xlsx-Supp_data_file_4-Unnamed_2
Caption: Supplementary Data 4GeneGo custom network of known statin interacting genes
Genes (39): UGT1A9, TIMP2, CYP2D6, VEGFD, ABCG2, FDFT1, OLR1, MMP14, CYP3A7, SERBP1, ABCC4, KIRREL3, MMP2, HDAC2, LPL, CYP3A4, UGT1A1, CYP7A1, BCAM, MMP13, PPARA, SOAT1, STAT1, ZNRF2, SCARB1, RBSN, MMP9, PLTP, PRKCB, CYP3A5, APOE, CYP2C9, NOS3, LCAT, LDLR, ABCA1, IL4, NR1I2, CD36

Column: ncomms6068-s4.xlsx-Supp_data_file_3-Supplementary_data_file_3_Candidate_loci_defined_by_association_and_eQTLs_identified_in_this_study; ncomms6068-s4.xlsx-Supp_data_file_3-Unnamed_12; ncomms6068-s4.xlsx-Supp_data_file_3-Unnamed_16; ncomms6068-s4.xlsx-Supp_data_file_3-Unnamed_24
Caption: Supplementary Data 3Candidate loci defined by association and eQTLs identified in this study
Genes (161): ANK2, MMRN1, PXDNL, EXOC3L4, CST4, SLCO1B1, SLC6A1, ITGA8, MYCBP2, MUC12, BTG4, IL2RB, NDUFAF4, SLC16A14, BCL3, HGD, PELI2, DSCAM, YEATS4, NLRP11, CLN5, SLC25A28, CNDP1, FLRT2, BMS1, LRRC40, CMPK2, STAC, AFMID, SIVA1, CARD14, APBB2, C3orf38, ITPR2, TOMM40, ANKRD13C, B3GALNT1, UTRN, SORT1, RICTOR, RPS17, KIRREL3, TNFRSF19, ANPEP, COL22A1, MARK3, EIF3H, TMEM106A, OR51A4, OR51G1, ARL15, COA8, CNTN5, ANKRD55, SIK1, ZNRF2, PPM1L, ATP11A, FAM13A, CXADR, STK11IP, THRSP, CGGBP1, LIMCH1, ZNF879, BRCA1, LPA, ZNF654, GRID1, PDPK1, CELSR2, HS6ST3, BAG5, MMP26, SERBP1, CSMD1, E2F6, DPP10, ETV1, DAP, LYZ, PAX3, UGGT2, PRLHR, ROBO2, MESP2, CKB, TMPRSS11D, SNCA, RBSN, KLC1, CPPED1, RCSD1, DZIP1, EPHB1, PSRC1, KCNA10, APOC1, OR51A2, SLCO1A2, ABHD13, CEMIP, PTP4A2, PRKCB, NCALD, DNAJC3, RPS6KA2, ZNF385B, CST3, RNF175, KLHL32, TMPRSS6, FOXP1, ZNF33B, ENY2, ELAPOR1, PKHD1L1, VPS8, NECTIN2, NRG1, POU2AF1, APOE, VRK2, AP3S2, EIF4A3, PCMTD1, DCBLD1, SLC38A6, TBC1D14, ZFHX3, DLC1, ADRB2, CHRM3, SHCBP1, ME3, HS3ST2, ZNF354A, ETFBKMT, FANCL, SLC39A11, GAA, EBAG9, ANK3, DST, XRCC3, AP1S3, SFRP2, SLC22A3, WNT7A, ASTN2, TMPRSS11A, SAXO2, GRPEL1, TSPAN15, CCDC40, SRSF11, RANBP9, RBFOX1, SCG5, CFAP95, BCAM
